Paper: PMC12266754
Source: Rummagene, which extracts columns of genes from supplementary tables. Genes are given as human symbols even where the study used another organism, and not in the table's order.

Column: ACEL-24-e70063-s003.pdf-11-Unnamed_0
Genes (6): CCR4, CD40LG, CXCL8, CD27, CCL4L2, CCR7

Column: ACEL-24-e70063-s003.pdf-12-Unnamed_0
Genes (6): CD36, C5AR1, ANG, CAMP, ADM, ADAM17

Column: ACEL-24-e70063-s001.xlsx-Table_S2a-Table_S2a_Gene_expression_signature_gene_lists
Genes (43): VIM, CPT1A, STARD7, ITGAM, LONRF3, KLRB1, CD84, QPCT, CR1, ZEB2, FAM13A, ACAA2, MCTP2, SLC4A10, RNF175, SLC25A24, AGFG1, MLH3, F5, VCAN, SLC37A3, FCAR, PCMT1, DNAJC13, CARD6, MAPK14, SLC71A2, RPL15, CMTM1, PTGER2, VAMP3, ACSL1, FAM151B, ANXA4, ARL6IP5, ROPN1L, SLC26A8, MAPK13, DYSF, MAP3K7CL, CST7, PLBD1, TEX9

Column: ACEL-24-e70063-s001.xlsx-Table_S2a-Unnamed_1
Genes (125): DKK1, ICAM1, IGFBP7, EDN1, IL7, TUBGCP2, IL2, IGFBP3, MMP10, SPP1, IGFBP5, CXCL16, C3, MMP14, NAP1L4, BMP6, IGFBP1, ICAM3, ITGA2, ITPKA, CCL26, CTNNB1, HGF, PTBP1, PAPPA, PLAUR, TNFRSF11B, CCL13, FGF7, ANG, PGF, IGFBP2, GEM, KITLG, PIGF, PECAM1, CD55, ANGPTL4, SELPLG, ACVR1B, PLAU, IGFBP4, MMP3, CCL20, EGF, CCL3, LCP1, EGFR, CSF2RB, PLAT, CXCL8, IL6ST, PTGES, MIF, SEMA3F, SERPINB4, IL1B, CCL8, CTSB, SCAMP4, CCL3L1, TNFRSF1A, ESM1, AREG, MMP12, CST4, VEGFA, IGF1, IL18, INHA, MMP9, WNT2, CXCL3, CCL2, FGF2, CXCL12, SPX, IQGAP2, AXL, HMGB1, ETS2, JUN, RPS6KA5, CSF1, CXCR2, MMP1, CCL24, BMP2, FAS, CSF2, IGFBP6, IL1A, WNT16, SERPINE2, FGF1, VEGFC, CCL16, PTGER2, CCL1, NRG1, TNFRSF1B, MMP2, CCL5, TNF, MMP13, EREG, ANGPT1, SERPINE1, CXCL2, IL32, TNFRSF10C, CCL4, IL6, GDF15, CCL7, IL13, CXCL1, CD9, GMFG, IL10, TIMP2, BEX3, CXCL10, VGF, IL15

Column: ACEL-24-e70063-s001.xlsx-Table_S2a-Unnamed_2
Genes (19): GBP1, METTL9, SAMD9L, SLC26A8, SLC22A4, PNP, FCGR1A, FAM20B, CD274, KREMEN1, UBE2J1, CD2AP, ALAS2, SLC25A37, HDGF, SIAH2, GFUS, GBP7, KCNH7

Column: ACEL-24-e70063-s001.xlsx-Table_S2a-Unnamed_3
Genes (117): TCP11L1, VPS9D1, STARD8, CCR5, DOK2, METRNL, EDARADD, TNIP3, DRC9, CAPN15, GPR68, REEP4, RHOU, LTBP4, C1orf122, WDR37, WSB2, PDCD1, CAB39L, GAPDH, B4GALT5, CCL4, RHBDF2, POFUT4, CISD3, ARF5, CCL2, TNF, ENC1, MXRA7, NIBAN1, MCOLN2, GBP2, IL10, ANXA2, CXCL2, TPRG1, C12orf75, ST3GAL5, DAPK2, GALNT10, ITGB1, LAG3, GLUL, CDKN2A, SLC75A1, PATL2, MYO1F, PAXX, TIGIT, TGFBR3, ZEB2, CCL5, SLA, TMEM273, TRIM7, MSC, WEE1, F2R, FAM53B, PTGS2, ID2, SLC17A5, PLXND1, OASL, SYNGR1, PTPN7, GABARAPL1, LYAR, TNS1, HOXB4, CD99, PCBD1, GZMH, CLIC1, FBXO6, GNPTAB, F8, TOGARAM2, ZBTB38, FN1, SH3BGRL3, LTB4R, EMP1, ADRB2, RAP2A, DENND3, KIFC3, SYTL3, TOX, MPST, CST7, HOXA10, PRDM1, APOBEC3H, ADAM15, RNF19A, RGS9, CD70, NUMBL, JAKMIP1, DYNLT1, NKG7, MYOM2, EFHD2, VAMP5, ASCL2, BLVRA, NFIA, NUAK1, IDNK, PTPRJ, CHST13, PTPN18, PHLDA1, TSPAN2, LIMK1

Column: ACEL-24-e70063-s001.xlsx-Table_S2a-Unnamed_4
Genes (54): NFE2, ABHD5, SPATA6, ADM, ERGIC1, IGF2R, PRF1, CLEC4E, LTB, ZMPSTE24, USP4, ZNF487, ARHGAP19, SRPK2, UBE4B, DGLUCY, DAAM2, MAL, MEF2D, KLRF1, SMAP2, IL2RB, BIRC3, SAMD3, ZNF658, CD59, APAF1, IDS, RELL1, YPEL1, DAPK2, PELI1, KLHL24, PAPOLG, ARL4C, ALPL, IL1B, RAB37, CACNB4, SLC22A15, TPST1, MYC, ARSG, CASP8, FAM13B, GPR171, FAM53B, VPS41, FAM91A1, NEDD9, EVI5, C3orf62, HAL, FLT3

Column: ACEL-24-e70063-s001.xlsx-Table_S2a-Unnamed_5
Genes (12): TGFBR3, ENPP4, B3GAT1, S1PR5, TBX21, FGFBP2, SYT11, EFHD2, GZMH, C1orf21, FOXD2, RAP2A

Column: ACEL-24-e70063-s001.xlsx-Table_S2a-Unnamed_6
Genes (6): DPEP2, DAPK2, NDEL1, SIAH1, RPS6KA5, GRAMD1C

Column: ACEL-24-e70063-s001.xlsx-Table_S2a-Unnamed_7
Genes (55): MYC, CDCA7L, LRRN3, UXT, BTLA, RETREG1, NELL2, IL6ST, CD27, CHMP7, TCL1A, SLC7A6, VPREB3, AFF3, FCMR, PLAG1, E2F5, BIRC3, P2RX5, DPP4, PAQR8, TCTN1, BLNK, CRTC3, SNX9, EPHX2, CD200, CCR6, PTPRK, HOOK1, STAP1, CD28, ABLIM1, RCAN3, BCL11A, TCF4, BACH2, SELENOH, LEF1, TESPA1, EEIG1, CR2, IMPDH2, ZNF101, CD22, NT5E, SUSD3, SCML1, FCRL1, CCR7, TCF7, ZNF671, FCRL2, STRBP, HVCN1

Column: ACEL-24-e70063-s001.xlsx-Table_S2a-Unnamed_8
Genes (19): DNMT3A, GAL3ST4, MTUS1, PLAG1, HOOK1, SH3RF3, EEIG1, TMEM220, GPRASP1, PITPNM2, MAN1C1, MMP28, ADTRP, SPEG, GPRC5B, ITGA6, TBC1D4, LEF1, TMIGD2

Column: ACEL-24-e70063-s001.xlsx-Table_S2a-Unnamed_9
Genes (233): QRSL1, TESPA1, SPIB, ITGA6, LTBP3, CEP41, CD79A, HPCAL4, CDCA7L, RHPN1, PRAG1, IL7R, N4BP3, ZNF814, TCF7, ZNF563, PEX6, ID3, TSPAN13, SH3YL1, FOXP1, HVCN1, CD22, PAICS, MS4A1, OXNAD1, BCL7A, PCDH9, COBLL1, NEK8, STRBP, TIPE1, ZSCAN18, ZIK1, OSBPL10, RAB3GAP1, PRKAR1B, TAF1A, TCF4, SNX22, CAMK4, SLC22A17, TRAF5, TNFRSF13C, TMIGD2, SERPINF1, WASHC4, PASK, NXPH4, ACSL6, NOPCHAP1, HIVEP2, OLFM2, RGCC, CHD7, NUCB2, SPTBN1, ARL4A, CENPV, LSR, MSH2, FXYD2, GPR183, LYRM7, HOOK1, SLC16A10, BANK1, CA6, ZNF606, PPP1R14A, VSIG1, MGAT5, ZEB1, BEND5, UBASH3A, ATF7IP2, CPNE2, FCRL1, RAB3IP, SHISAL2A, ORAI2, RAB30, P2RY14, PKIG, TLR10, SUSD3, CXCR5, CYB561A3, DZIP3, BEX2, PLD4, ITM2C, REPIN1, SERINC5, PTCD2, TTC9, SPINT2, CD27, ZDBF2, PIK3IP1, SESN1, RND1, SPART, ATG4C, GNB5, EPHA1, SCML1, ADTRP, NBL1, LEAP2, IFT57, STMN3, CCR6, TOP1MT, IMPDH2, CCDC106, IFT38, BACH2, PNOC, ZNF101, FAM216A, ZNF681, SLC9A7, LRRN3, RASGRF2, GTF2IRD2, NELL2, FCRLA, PYGO2, HEMGN, ABRAXAS1, CCDC77, BCAS4, TFAP4, CCR7, TTN, AGMAT, AQP3, ZNF439, NARS2, EPHX2, BIRC3, DHX32, SNURF, TNFRSF25, ZNF518B, ACVR1C, NT5E, PAWR, STAP1, C17orf100, MAL, BEX4, NOG, RIC3, ABLIM1, CBR3, RETREG1, VPREB3, CD19, TCEAL1, APBB1, NOSIP, CD28, EBF1, AGPAT5, ZNF181, THEM4, LTB, EEIG1, SSBP2, SPAG16, GNG7, GAMT, RCAN3, ZNF784, NIBAN3, CNN3, FCER2, C12orf42, SPRY1, SATB1, NUAK2, TMEM63A, TMEM220, SERPINE2, DGKA, CLMB, TRABD2A, FLNB, PLAG1, PMEPA1, SYPL1, ST6GALNAC1, TM7SF2, POU2AF1, KRTCAP3, AFF3, FCRL2, NPM3, SOX4, ZMAT1, CLN5, WNT10A, BLNK, MPI, CDK5R1, SLC7A6, LDLRAP1, KAT2A, GRAP, LDHB, CD79B, BLK, OBSCN, PLLP, ADPRM, CHMP7, AEBP1, P2RX5, TCL1A, MARCHF3, EEF1G, IL23A, NMT2, MFGE8, GSTM3, KLHL6, RALGPS2, BTLA, LEF1, TMEM25, IGF1R

Column: ACEL-24-e70063-s001.xlsx-Table_S2a-Unnamed_10
Genes (21): PTGDR2, IL7R, IL24, HLA-DRB1, CD40LG, CD27, CCR7, GPR183, SUSD2, HLA-DRB5, CXCL8, ETS1, ICOS, TNFRSF25, CCR4, HLA-DQA1, MS4A2, TCF7, VPREB3, CXCR5, CCL4L2

Column: ACEL-24-e70063-s001.xlsx-Table_S2a-Unnamed_11
Genes (19): TLR2, DEFA4, HAVCR2, ADM, DEFA3, DEFB1, C5AR1, CAMP, TNFSF8, MYD88, TBK1, H2BC5, RNASE3, H2BC21, CD36, HMGB2, ADAM17, H2BC12, ANG

Column: ACEL-24-e70063-s001.xlsx-Table_S2a-ISG_33
Genes (33): BCL2A1, RIGI, IRF7, IFIT2, OAS3, C1QB, IFIT3, IFIT1, IFI27, USP18, ATF3, IFNGR2, TAP1, IFITM1, MGST1, HESX1, OAS1, HERC5, OASL, HLX, PML, RSAD2, PLSCR1, SIGLEC1, APOBEC3A, IFIH1, MX2, SP100, DDX60, SERPING1, STAT1, EIF2AK2, PARP9

Column: ACEL-24-e70063-s001.xlsx-Table_S2a-ISG_23
Genes (23): IFI6, SEPTIN4, SERPING1, IFIT2, GBP1, IFIT1, LY6E, IFIT5, XAF1, ATF3, OAS3, CCL2, TNFAIP6, LAMP3, SIGLEC1, RTP4, IFIT3, OASL, ISG15, RIGI, IFI27, RSAD2, IFI44

Column: ACEL-24-e70063-s001.xlsx-Table_S2a-M7_1_T-cell_activation
Genes (49): EOMES, LEF1, PTPN22, KLRK1, TIGIT, CD3D, CRTAM, RASGRP1, IKZF1, CORO1A, CD2, NLRC3, CD247, CD8B, RHOH, SIT1, TXK, PRKCQ, CD3G, IL7R, ITPR3, GATA3, NCOR2, ITK, MS4A1, IL21R, SIRPG, BCL11B, DPP4, CD27, RORA, CD28, PRKCH, SLA2, CD5, TCF7, CD3E, CCL5, CD7, CAMK4, ZAP70, ICOS, CD8A, SLAMF7, IL12RB1, LCK, SLAMF1, CCR7, THEMIS

Column: ACEL-24-e70063-s001.xlsx-Table_S2a-M11_0_Enriched_in_Monocytes_II
Genes (186): TLR5, CFD, CD14, FXYD6, SIGLEC7, MSRB1, MTMR11, LILRA2, TMEM176A, SERPINA1, CD93, CD302, ANPEP, TYMP, IRAK3, HK3, CHST15, LILRA5, LILRB1, MS4A7, TNFAIP2, RASSF4, S100A8, MYOF, PILRA, GAS2L1, PLXDC2, FCAR, MGST1, RBP7, SCPEP1, LST1, SIRPB1, ALOX5, CPPED1, RXRA, LRP1, RAB31, CTSH, NLRP3, TNFSF13, ASGR2, PDGFC, QPCT, AIF1, FPR2, LILRA3, RBM47, CLEC4E, CEBPA, LILRA6, SIGLEC9, CFP, FCGR2A, LMO2, TFEC, S100A9, PLA2G7, CLEC7A, GRN, ADGRE2, FCGR1A, TBXAS1, LY86, LYN, EPB41L3, KLF4, PRKCD, CYBB, F13A1, KIAA0513, TIMP2, PLAUR, PTAFR, GLT1D1, KCNE3, TREM1, CD1D, CYP1B1, FCGRT, NOD2, GCA, CST3, SGK1, CEBPD, CSF1R, CSF2RA, IL13RA1, SLC31A2, SECTM1, C5AR1, ADAP2, PLXNB2, HSPA6, FES, RNF130, CLEC4A, CRISPLD2, ITGAX, HNMT, CD163, ALDH1A1, MPEG1, LILRB3, FCN1, CSF3R, NCF2, HPSE, DMXL2, STAB1, SYK, SLC7A7, SULF2, FCER1G, ASGR1, NCF1, TNFSF12-TNFSF13, CD86, CACNA2D3, PYGL, CYFIP1, BLVRB, SLC11A1, APOBR, IMPA2, CSTA, SLC15A3, SHTN1, ALDH2, SORT1, MS4A4A, TYROBP, MEGF9, FPR1, CCR1, MNDA, TLR2, FGR, KCTD12, AOAH, RAB32, TNS3, RNASE2, PRAM1, AQP9, NLRP12, ZNF467, CD33, SIRPA, MS4A6A, ITGAM, MARCHF1, S100A12, FGL2, NRGN, MAFB, CDA, TGFBI, HCK, PLBD1, GASK1B, BTK, S100A11, LGALS2, FBP1, CPVL, LAT2, TLR8, P2RY13, KYNU, MYCL, CD36, TLR4, PADI2, RTN1, NFE2, BST1, SPI1, VNN2, LILRA1, IGSF6, RIN2, IFI30, SMPDL3A, LILRB2, IFNGR2

Column: ACEL-24-e70063-s001.xlsx-Table_S2a-M16_TLR_and_inflammatory_signaling
Genes (43): C5AR1, AQP9, LILRB3, LILRB2, FES, SIGLEC9, ALOX5, ANPEP, TLR7, TLR6, KCNJ2, LY96, IRAK3, TLR1, HSPA6, TLR5, FCGR2C, P2RY13, TLR2, FPR1, TLR4, LILRA6, KCNJ15, ITGAX, MGAM, FCAR, CXCR2, PADI4, BST1, FPR2, CSF3R, NPL, APOBR, TYROBP, PILRA, MYD88, DYSF, WDFY3, NCF4, LILRB1, NFE2, FGR, TLR8

Column: ACEL-24-e70063-s001.xlsx-Table_S2b-Table_S2b_Gene_expression_signature_gene_membership
Genes (911): PTGS2, NCF4, SPATA6, IL15, TNFSF13, PTGES, PYGO2, TAF1A, PTPN22, F13A1, DRC9, ALPL, MAL, ZNF784, C1orf122, IGLL5, ICAM1, CYFIP1, RAB37, STAT1, SESN1, S1PR5, ZNF101, HOOK1, EIF2AK2, CAPN15, KIAA0513, TIGIT, SPINT2, SERPINA1, NDEL1, FCGR2A, QRSL1, DKK1, PPP1R14A, CTSB, PELI1, HDGF, EVI5, SULF2, TM7SF2, SIRPB1, TNFRSF1A, SLC4A10, CST3, DNMT3A, BIRC3, SLC37A3, TCEAL1, CNN3, CD36, VIM, TTN, P2RY13, BLVRA, ZNF606, ZNF671, H2BC12, S100A8, PDGFC, RASGRP1, JUN, IGSF6, CXCL2, PLAUR, GBP7, SLC25A24, ADPRM, PAPPA, ERGIC1, SEPTIN4, RAB32, S100A12, IL18, IFI44, USP4, E2F5, CD247, CD2AP, DGKA, FCGR1A, GDF15, OXNAD1, CD3D, C1orf21, ZDBF2, ARL6IP5, IFIH1, CYB561A3, LILRA1, MNDA, CLEC7A, PLD4, TPRG1, P2RY14, SHISAL2A, PRKCQ, CCL16, MEF2D, CD8B, EEIG1, TOGARAM2, NMT2, HLA-DQA1, RHPN1, GAL3ST4, MCOLN2, C17orf100, WNT2, CAMK4, WDR37, BCL2A1, ITGAX, FAM20B, IGFBP3, IRAK3, HGF, MGAT5, ALAS2, CXCL3, THEM4, TMEM25, RETREG1, CCR5, ZNF658, IL13, PYGL, ENPP4, NIBAN1, SMPDL3A, GTF2IRD2, IL1A, SIRPG, ACSL6, NUMBL, CR1, TLR1, CCL13, KLHL6, FCMR, NEK8, DAPK2, MAP3K7CL, BANK1, FOXP1, TYMP, CLEC4A, RBM47, MSRB1, TEX9, GRAP, MPEG1, TLR8, IL24, LCK, SSBP2, KLRF1, SORT1, VPS9D1, CEBPD, PTPRK, LY96, ALOX5, ADRB2, PNOC, SLC22A17, IL1B, IGFBP4, IFIT2, OAS1, TNFSF12-TNFSF13, P2RX5, SYT11, MMP12, ZMAT1, HESX1, CST7, UBE2J1, PEX6, TLR2, RND1, RSAD2, ALDH2, DMXL2, SNX9, ARHGAP19, LYN, CD99, RIN2, MXRA7, LST1, CD79B, ANPEP, PRKCD, NT5E, ICAM3, EDN1, CRTC3, STMN3, OAS3, COBLL1, DNAJC13, SLC22A15, RASSF4, CD5, LEF1, TNF, CPNE2, SRPK2, MMP9, FN1, IL23A, HSPA6, CPPED1, CCR1, NRG1, CDCA7L, LTB4R, TIMP2, NBL1, METRNL, ANG, APOBR, EGFR, LAG3, FXYD6, DEFA4, CHST15, VCAN, CCL20, CD22, PAWR, MGST1, PLSCR1, NELL2, CCL24, SLC31A2, CD86, S100A11, SIGLEC9, TCP11L1, MARCHF3, ARSG, ZNF563, ICOS, MYO1F, PARP9, RNF175, WSB2, SMAP2, TBX21, TCF4, DHX32, PTAFR, ORAI2, SERPING1, CST4, CCL8, NAP1L4, LILRA3, TNFRSF11B, RPL15, RBP7, MSH2, CFP, ZNF814, CRTAM, MX2, AGFG1, SERINC5, RHOU, FCER1G, SPEG, TMEM273, CSF2, MS4A7, TFAP4, PTPN18, SPART, PHLDA1, TNFRSF13C, PILRA, APOBEC3A, MFGE8, TGFBR3, SERPINB4, CACNB4, CD19, SPIB, TLR4, BCL11A, FAS, LDHB, CCL3L1, OSBPL10, IDS, SH3RF3, TBXAS1, ADM, IFT57, CCR6, SH3BGRL3, RIGI, CD274, REPIN1, DPEP2, NOSIP, BEX4, LILRB3, KLRK1, ZEB2, CD200, CD40LG, GMFG, CD59, F2R, AEBP1, SIGLEC7, F8, TREM1, BCL11B, ABLIM1, WEE1, BEND5, CARD6, MAN1C1, METTL9, CCL1, IL6ST, MCTP2, DPP4, IFNGR2, VGF, FGF1, STARD7, IFI27, TMEM220, APBB1, EPHA1, IFIT3, ACSL1, BMP6, GPRASP1, CYBB, CACNA2D3, SERPINF1, S100A9, SATB1, CXCL8, KLHL24, CPVL, CCDC106, ITGA6, IFI6, ZNF518B, JCHAIN, ITPR3, ITGB1, GNG7, SCPEP1, STAB1, TOX, ANXA2, WNT16, OLFM2, ADAM15, WNT10A, CD14, KAT2A, GZMH, CLIC1, FCER2, DOK2, TNFRSF10C, TUBGCP2, NOD2, CD70, MGAM, C3orf62, CD27, FBXO6, HIVEP2, SLC26A8, PLAU, CD28, ADAP2, POU2AF1, PATL2, ATF3, TNFRSF25, SYPL1, CSF1R, IL2, ITGAM, VPREB3, RELL1, IL6, CMTM1, TOP1MT, UBASH3A, SGK1, TNFRSF1B, CR2, C12orf75, GPR183, TNFAIP2, FCN1, ESM1, TNFSF8, IFT38, GRN, CDKN2A, CXCL1, MMP3, HMGB1, TESPA1, VNN2, TRAF5, IL2RB, TNFAIP6, CD93, RNASE3, CTNNB1, CA6, FOXD2, SIT1, PAQR8, SAMD3, SUSD2, SLC75A1, GSTM3, CD55, APAF1, HLA-DRB1, CD52, MMP2, BTK, SEMA3F, KRTCAP3, BEX2, NFIA, PML, NLRC3, CCL3, GAS2L1, BCL7A, GCA, CXCL10, CD3E, B4GALT5, MIF, SLC22A4, NARS2, IGFBP6, TLR5, CD79A, KLRB1, IGFBP2, TNIP3, FBP1, MMP10, MAPK14, F5, FCAR, LONRF3, MMP28, MTMR11, TRIM7, MS4A4A, ZMPSTE24, MYC, KCNJ2, ZSCAN18, SCML1, PRAG1, CRISPLD2, IL7R, RTP4, PTCD2, LRRN3, SELPLG, PADI2, BEX3, IFIT1, OASL, RAB3IP, AGPAT5, ABHD5, DEFA3, MARCHF1, MAPK13, HOXA10, TCF7, CSF1, ISG15, TLR7, H2BC5, FAM13B, FAM216A, SLC7A7, CDK5R1, AXL, CORO1A, RNF130, VEGFA, THEMIS, CFD, B3GAT1, CD33, BCAS4, IFIT5, CPNE5, GRAMD1C, HCK, ANXA4, CENPV, BLK, IKZF1, LILRA2, MYOF, HAL, ZBTB38, TSPAN13, AIF1, ITPKA, ENC1, PLAT, PAXX, RGCC, LAT2, TPST1, PLBD1, ID2, RCAN3, NEDD9, H2BC21, ITGA2, NFE2, TMEM63A, SLC7A6, TFEC, TCTN1, ST3GAL5, GPR68, XAF1, IGF1, GALNT10, ANGPTL4, IGFBP5, ETS1, SLC11A1, CCL4, LILRA5, MMP1, LCP1, CEBPA, ZNF681, ANGPT1, N4BP3, KCNE3, DGLUCY, POFUT4, EPB41L3, SLAMF1, RALGPS2, WDFY3, EOMES, LILRB2, CD7, CHMP7, NKG7, PTGER2, CXCR2, NRGN, FLNB, PRKCH, FPR2, CLN5, PRDM1, HLX, DENND3, ZNF467, PLA2G7, FXYD2, SYTL3, FGR, KLF4, PADI4, ZAP70, HOXB4, PLXNB2, PLXND1, BST1, CCL26, PCMT1, MYD88, EPHX2, MMP14, SHTN1, NOPCHAP1, HMGB2, GBP1, GLUL, AREG, EGF, MTUS1, RAB30, CLEC4E, SLAMF7, ATF7IP2, CD1D, ETS2, CDA, MS4A1, CSF2RA, RNF19A, PMEPA1, IGFBP7, STAP1, APOBEC3H, FAM13A, C5AR1, CCL5, IGL, FGF7, IL7, FAM151B, PECAM1, SUSD3, CD84, BLVRB, KCNJ15, ACAA2, USP18, SELENOH, WASHC4, IDNK, TBC1D4, LEAP2, VSIG1, LTB, PTBP1, ID3, C1QB, SPAG16, ZNF439, C3, STRBP, SCAMP4, PASK, SIAH2, SPX, QPCT, SIAH1, CSF2RB, LILRA6, ADAM28, TNFRSF17, NLRP3, DYNLT1, LYAR, KITLG, GNPTAB, RNASE2, AGMAT, ADGRE2, HNMT, RTN1, INHA, GASK1B, AQP9, MYOM2, CXCL16, MEGF9, ITM2C, GEM, TTC9, TGFBI, LAMP3, SPI1, ASGR1, TSPAN2, CHD7, FCGR2C, CSTA, CASP8, SLC16A10, PGF, MPI, HLA-DRB5, IL32, LY86, GAPDH, AFF3, ZIK1, HVCN1, FGL2, FAM53B, GPR171, MYCL, GBP2, RGS9, RAB3GAP1, PIGF, KCNH7, GAMT, RHBDF2, SLC17A5, FPR1, STARD8, KIFC3, SERPINE1, VEGFC, IL13RA1, RAP2A, SYK, CD9, ATG4C, LRP1, ZEB1, SLA, CYP1B1, FCGRT, VAMP3, SH3YL1, PRF1, NUCB2, DZIP3, LTBP4, FGF2, SPRY1, SYNGR1, IMPDH2, MAFB, EBF1, KYNU, IGFBP1, RAB31, ALDH1A1, CD8A, ZNF487, ARL4A, HPCAL4, SNX22, JAKMIP1, CD302, PTPRJ, ABRAXAS1, SLC15A3, FCRLA, CD2, CPT1A, TBK1, PDCD1, PIK3IP1, SLC25A37, LDLRAP1, LMO2, BMP2, CCL4L2, CISD3, ZNF181, NCOR2, RHOH, ARF5, TXK, TLR6, ASCL2, CLMB, BLNK, BACH2, EEF1G, ROPN1L, PLAG1, NXPH4, PRAM1, TNS1, PNP, FCRL1, ST6GALNAC1, ADTRP, HPSE, YPEL1, CCL7, CSF3R, ITK, BTLA, CHST13, GNB5, RORA, ADAM17, DDX60, IGF1R, PTPN7, SOX4, TMIGD2, FAM91A1, MSC, GFUS, ASGR2, CEP41, VAMP5, MLH3, PLLP, PRKAR1B, IFITM1, FLT3, GPRC5B, RPS6KA5, IMPA2, UXT, TMEM176A, RXRA, LGALS2, TNS3, FES, NCF1, TLR10, GATA3, IL12RB1, CXCL12, KREMEN1, TCL1A, PITPNM2, SLC9A7, SAMD9L, CTSH, PCBD1, AQP3, MS4A6A, SECTM1, CCDC77, IFI30, SLC71A2, NPM3, LY6E, IQGAP2, LILRB1, LIMK1, FCRL2, MS4A2, TYROBP, RIC3, MMP13, C12orf42, LYRM7, OBSCN, CBR3, NPL, SIGLEC1, IL21R, ARL4C, PCDH9, HK3, NUAK2, SLA2, REEP4, HERC5, EREG, LSR, AOAH, IGF2R, CD3G, MPST, UBE4B, HAVCR2, CCR7, CXCR5, EMP1, SIRPA, CCL2, GABARAPL1, GLT1D1, RASGRF2, NOG, NIBAN3, NCF2, IL10, CAB39L, SNURF, SP100, CAMP, NLRP12, LTBP3, FGFBP2, IRF7, CCR4, ACVR1C, HEMGN, PAPOLG, ABCB4, SPTBN1, DEFB1, CD163, PKIG, PLXDC2, ACVR1B, SERPINE2, PAICS, VPS41, PTGDR2, EDARADD, EFHD2, KCTD12, DAAM2, NUAK1, TIPE1, TAP1, SPP1, TRABD2A, DYSF

Column: ACEL-24-e70063-s001.xlsx-Table_S14a-Unnamed_1
Genes (23): PTGS2, CTSB, FN1, IDS, IGFBP2, C3, CXCL10, SPINT2, PLAUR, CCL3, MMP9, TNFRSF1A, HGF, FCER2, GDF15, EGFR, GAPDH, CCL3L1, IGFBP7, IGF1R, MMP2, CA6, IL6

Column: ACEL-24-e70063-s001.xlsx-Table_S14b-Unnamed_2
Genes (1204): RPS3, CD226, ING1, CCL23, IL5, DSG1, SELL, COMMD7, KREMEN2, IL12RB1, CDON, MMP16, TPI1, FER, CD40LG, F7, AURKB, DCTN2, F3, PPID, FGF23, IBSP, STX1A, CMA1, CD200R1, IFNL2, NGF, STAT6, RAC1, MAP2K4, HK1, SST, HGFAC, CTSV, CD48, IL22RA1, MMP1, AGRP, CDH1, HMGB1, SIRPA, ATP5PO, EPHA10, CCL15, TNFRSF11B, ARID3A, PGK1, PSMA1, BTK, ROR1, SLPI, FABP3, SIRT2, KLK12, PF4, CNTN2, IL20, CD47, BGLAP, KLK5, CRIPTO, FGF8, CRP, KRAS, CCL19, TGFB1, DSC2, CCL8, CTF1, SKP1, ESAM, FGF6, ESM1, GDF2, JAML, PRSS1, KLRF1, PPIB, CCL1, CKB, ARSB, DPP7, ADAMTS1, MATN3, CA3, BMPER, FAM3B, LGALS2, LIFR, ABL1, IFNA2, CD70, CNTFR, CCL26, THBS2, CCL3L1, HAVCR2, CCL24, CHST2, IL6, P4HB, SET, FCGR2B, MAPKAPK2, ENPP7, PCSK9, APCS, THBS1, DKK3, CXCL1, CCL5, CFP, PI3, IL17RC, TGFBI, IL18BP, HP, NTRK1, MDM2, EIF5, IL24, CLU, ADIPOQ, CTSA, SPOCK2, NME1, AGT, KIR3DL2, IL17RB, ERBB3, IL27RA, CD274, C7, BCL2A1, PLAT, STK17B, HPGD, EIF4A3, CD177, LAG3, IL17A, TPM1, ANGPTL4, VEGFC, CCN3, TGFBR2, YES1, IL2, LGALS3BP, SOD2, CD80, NTF3, CD200, PSME3, S100A9, CFD, NR1D1, CCN2, AFP, MST1, FCAR, IL20RA, MIA, EPHA5, TLR2, WNK3, FGG, CHRDL1, TNFRSF12A, CPB2, TNFRSF18, PSMA6, SEMA5A, RSPO4, GHR, IL17F, TPT1, LEPR, HMGN1, FUT5, IGFBP5, PDE11A, DNAJB1, CNTN1, NTRK3, UBC, CRISP3, APOA1, CA9, EPHA1, NAMPT, IL1RAPL2, KLK14, TXNDC12, ADAM9, HRG, CSRP3, HPX, COL8A1, ACY1, RGMB, H2BC21, PTPN6, SPARC, CFI, PPBP, IL3, KLKB1, CD55, JAG2, PRTN3, GAS1, XRCC6, APOD, CCL7, LYVE1, CSF1, SMAD2, LGALS8, APOL1, ENO1, FGF4, FAS, REG1A, DKK1, TSLP, PTPN11, GRAP2, CYCS, DBNL, EPS15L1, TKT, TNNI3, CSF1R, CCL3, CLC, MATK, KLK3, CXCL5, AURKA, COL18A1, APOM, DYNLRB1, BIRC5, NTRK2, THBS4, IMPDH2, SFN, NPPA, CD22, LUM, FST, CD244, BMP10, RASA1, CA7, SERPINF1, H2AC25, TNFRSF8, IL1R2, BTC, PARK7, TNFRSF14, GHRL, FLT3LG, STAT1, TNFRSF13B, PAK5, TLR4, GRK2, ALCAM, ICAM1, ADGRE2, NME2, INS, CHIT1, CXCL16, CD300C, SEMA3E, GSTA3, MYC, ADAM12, CFL1, HNRNPK, CD27, LCORL, IFNA10, PAFAH1B2, TNFRSF13C, NBL1, MAPK3, CAST, LRP1B, LTBR, FGF2, PRL, OLR1, CTSF, TF, REG4, CDH3, PRKCG, IFNGR1, PTEN, CNDP2, TPSG1, PSMA2, TNFSF4, AKT2, FCN3, CD5L, ROBO2, C1R, SGTA, CST1, AK1, ICAM5, DDR1, CADM1, BMPR1A, ATP5F1B, TNFSF11, GDI2, ABL2, IFNAR1, ADAMTS5, PTK2, PRSS3, PLA2G2E, ADGRE5, CLIC1, TACSTD2, YWHAE, IGF2R, MRC1, SERPINC1, SLITRK1, INSR, LTBP4, MSTN, GSTP1, GH1, SAA1, TNF, CD59, KLK13, CAMK2B, SPP1, EPHB4, POMC, DSCAM, ERAP1, FABP5, PDE1A, SPINT1, NANOG, CCL27, CBX5, SERPINA10, DKK4, MAP2K3, CCL20, XPNPEP1, DLL4, MDK, KPNA2, NXPH1, LRIG3, LMNB1, CXCL8, PIK3CG, CRK, MMP17, BIRC3, S100A4, HAAO, ULBP3, AMN, PEX5, PDXP, TEK, SH2D1A, ICAM3, TK1, CD209, ARG1, ASAH2, ANK2, MMEL1, VIP, PCSK7, PTHLH, CCL21, SERPIND1, RNASEH1, NRCAM, CCL18, PDGFA, IFNA7, SELP, CCL14, CD84, RTN4R, PSME1, CHL1, APOE, LYN, BAD, GDF11, TNNI2, JAG1, ENTPD1, FGFR1, CFB, SPOCK1, GRB2, HJV, IMPDH1, IL6R, RARRES2, TGFB3, PTGS2, PRKCZ, MAPK14, BCAN, GRP, FLT3, CSF3R, CD163, PPP3R1, SPTAN1, TNFRSF1B, TNFSF12, PGD, FASLG, CD38, RPS6KA3, PDE5A, CXCL13, HK2, FGR, GDNF, MED1, NTN4, EFNA3, IDS, ESD, HHLA2, IL15RA, FCGR2A, MBL2, ZNRF3, ACAN, LY86, HIF1A, LMAN2, MMP12, STAB2, UBB, DPT, PRKCB, APOB, HAT1, IL17D, TPM2, BMP7, STIP1, CCL4L1, EPHA2, CD86, TP53, LRRK2, FN1, EIF4G2, HMOX2, RSPO3, EPB41, FGF20, EIF4EBP2, MAPK9, KAT6A, TIMP2, ISLR2, SCARF1, MMP9, CTSG, GZMA, CD83, UNC5C, ADAMTS4, IL10, PLA2G2A, IL16, MICA, AGR2, LGMN, CDH12, STC1, SBDS, CST3, ADGRG5, RXFP1, WNT7A, PLAUR, TNFRSF11A, EGF, DUSP3, STUB1, KLK4, IL9, GFRA1, PDXK, STAT3, CSF3, NOTCH2, PRDX6, IL1R1, HNRNPAB, ICAM2, UFM1, EGFR, NRXN1, SCGB2A1, GFRA3, C5, CADM3, CRYZL1, BRF1, CCL28, CCL11, NOG, TNFAIP6, KDR, NTN1, NLGN4X, IL1RN, PDCD1LG2, TAGLN2, GPT, AIMP1, SORCS2, TIMP1, CAMK2A, TG, CAMK1, MAPT, FYN, CTSZ, IL6ST, IL13RA1, GCKR, TPO, CAMK1D, CD63, CASP3, H2AZ1, FGF9, IL17B, HIPK3, MMP8, BCL6, COL23A1, PRKCA, STK16, SERPINA4, CLEC1B, SPON1, PTH, OSM, ITIH4, ICOSLG, BCAM, TFPI, MBD4, CCN4, LRRTM1, UBE2N, VSIR, GPC2, KIR2DL4, JAM3, HSPA1A, FGF1, HDGFL2, RELT, VTA1, PTPN2, PLA2G10, AZU1, IL17RD, OCIAD1, ECE1, REN, BMX, KLK7, AIF1, ENTPD5, PIAS4, PRKCI, FCGR1A, LGALS9, RNF43, PPIF, IL1A, EDAR, HBEGF, NMT1, CTLA4, KLK6, MAPKAPK5, GPC5, PLA2G1B, IL2RG, TYK2, MFGE8, MMP10, GFAP, PPY, NID2, MFRP, CYP3A4, ACP1, RSPO2, CCN6, METAP2, CD93, MAP2K2, B2M, EPHA3, DAPK2, PTN, NEGR1, KIT, PIM1, PROC, ERP29, F10, ENO2, HINT1, CD207, SIGLEC7, ACVRL1, LDHB, LILRB1, HIBADH, C2, LBP, MMP13, BOC, PRSS22, BID, CCL16, ACP5, ADM, KNG1, SYNCRIP, PDE2A, VTN, EPO, ANG, IL7R, IL4, SCT, FLRT2, GPD1, CDH2, ADCYAP1, BMPR2, IL37, ALDOA, KLRK1, CA6, PIGR, MMP2, CTSC, PLXNC1, LTF, IL17RA, GRN, KIR3DS1, TNFRSF19, FGF5, TIMP3, S100A6, NAGK, C3, MEPE, C9, EDA2R, EEF1B2, EDA, PGAM1, PDGFRB, HTRA2, TNFRSF9, PLAU, LRPAP1, FCN1, MRC2, IFNL1, MPL, CST2, CRELD1, LIN7B, CHEK2, TFF1, CLEC7A, SCARB2, FGF7, NID1, IRF1, UCHL1, UBE2L3, DNAJC19, IL10RA, CCL13, ETHE1, HSD17B10, IL22RA2, S100A12, EPOR, CLEC4M, FSTL1, TPSB2, JUN, AKR1A1, MAPK1, MATN2, CFHR5, AKR7A2, MMP3, TNFRSF1A, LSAMP, RB1, IDE, SIGLEC6, SUMO3, IL1RAP, SNX4, CASP2, FCGR3B, H1-2, IDUA, TMPRSS15, NACA, LEP, TNFSF15, CHEK1, BCL2L1, PLCG1, DLL1, SERPINA7, YWHAQ, FETUB, SMPDL3A, F5, AFM, TGFBR3, USP25, GCG, ADSL, PKM, IL36B, IL34, SLAMF6, ANXA6, IL22, IGFBP1, EPHB2, FGFR3, S100A7, ISG15, EFNA4, MAPK12, SNRPF, GPI, GNLY, F9, SLITRK5, PRLR, SERPING1, CCNB1, GZMH, DYNLL1, PRDX5, IL12RB2, CKAP2, OPCML, TGFB2, CST5, PROK1, PRKCD, CTSB, TOP1, SELE, SERPINA1, GDF9, RPS7, MCL1, ZAP70, MIF, KIRREL3, COLEC11, PFDN5, NCR1, HSPA8, IL1B, PDE7A, ACVR1B, TNC, EIF4H, BCL2L2, CCL17, LGALS4, PRKCQ, CXCL11, TNFSF8, CCL25, SOD1, CD33, GZMB, LCK, FGFR2, ERBB2, CSF2, METAP1, BIRC7, BCL2, IL13, TNNT2, ALB, UNC5D, PRKACA, ENG, LCN2, PAK6, CA10, TNFRSF17, PDK1, DDX19B, RETN, CTSD, IGFBP4, KYNU, DCN, SLC25A18, TGM3, TNFRSF10D, TNFRSF6B, GDF5, CST7, TNFRSF10A, NRP1, PRSS27, RAD51, HEMK2, PPA1, ERBB4, LAYN, PCNA, EFNA2, LRP1, NR3C1, SMOC1, VWF, VAV1, CSNK2A1, PYY, ELANE, IGFBP7, SEZ6L2, RPSA, PDE3A, HAPLN1, CEBPB, BST1, CRTAM, ADAMTS13, SFRP1, GPC3, HCK, PLA2G7, LYPD3, HSD17B1, BMP1, SOST, C6, SERPINE1, SERPINA3, ANGPT1, JAM2, FOLH1, NCR3, DCTPP1, IL18RAP, FLT4, POSTN, NPPB, F2, NCR2, IFNG, CNDP1, LPO, PLK1, CCL2, IL2RA, PA2G4, CTSS, VCAM1, EHMT2, PECAM1, HS6ST1, H3C1, AGER, IL18R1, SNCA, EFNA5, IL4R, BGN, RAC3, POR, TBK1, MMP14, RPS3A, PTK6, PDPK1, FAP, MDH1, ROBO3, IL7, IL19, PLG, ACE2, HSP90AB1, SERPINE2, GAPDH, MET, ARTN, XCL1, FTCD, A2M, SOD3, ARPP19, RPS27A, SEMA6B, UBE2G2, CDKN1B, CXCL10, OMD, VEGFD, NUDCD3, SPINT2, HDAC8, SPHK2, FGF16, GOT1, PDGFRA, PRDX1, IGFBP6, DKKL1, IL11, PGM1, CHST15, GNS, CAPG, CXCL12, UBE2I, CST6, HNRNPA2B1, TNFRSF10B, HGF, C1QBP, PIANP, F11, AHSG, APP, WIF1, ADAMTS15, IL3RA, TNFRSF21, SERPINA5, FGF18, AREG, CALR, SSRP1, HSPB1, SHH, CHGA, LDLR, PEBP1, VEGFA, FUT3, CA2, WFIKKN2, EFEMP1, SLAMF7, RET, SHBG, UFC1, FCN2, RAN, ARSA, TNFSF13B, PDE4D, SERPINF2, MPO, IL5RA, CRLF2, HMGCR, CXCL9, PAK3, GREM1, BMP6, KIF23, PROS1, EIF5A, LTA, IL10RB, SPHK1, MAPK11, COLEC12, ANGPTL3, OAS1, CDH5, KLK8, CNTF, IL25, ANXA1, KEAP1, NRG4, SIGLEC9, CNTN5, PTPN1, NOTCH1, PSPN, SIGLEC14, ENTPD3, TYMS, CKM, FGFR4, DSC3, L1CAM, SMAD3, GP6, EPHB6, RGMA, TNFSF14, MICB, RBP4, CDC42BPB, CPE, KRT18, MYBPC1, INHBA, AIP, MAPK8, SEMA3A, CD4, NSFL1C, IL33R, COTL1, CSK, SIGLEC1, GPC6, CCL22, EREG, IFNB1, HSPD1, NCK1, GDF15, SECTM1, PAPPA, CDC37, MB, BPI, LY9, LTA4H, RBM39, CD36, NOTCH3, SEMA6A, SERPINA6, TYRO3, CMPK1, CFH, FABP1, THPO, CDNF, ASGR1, TFF3, FGF10, LGALS7, ANGPT2, IGF1R, CX3CL1, ECM1, FLRT3, IGFBP3, ULBP1, CAT, CA13, YWHAZ, PDIA3, TPM4, PLXNB2, PSMD7, ANXA5, TBP, FSTL3, ANP32B, NRXN3, LRRTM3, PDGFB, IGF1, ANGPT4, FGF19, JAK2, FGF12, FAM107A, IGFBP2, SPARCL1, ANXA2, CDH6, DDR2, SNAP25, CAMKK1, PGLYRP1, PPIA, TIE1, NCAM1, MSN, SFTPD, MSLN, MAPK13, MAP2K1, NTF4, YWHAB, CAMK2D, PES1, NAAA, TEC, CHI3L1, GFRA2, CXCL6, MST1R, CHKB, MAPKAPK3, GP1BA, PON1, TFF2, LRP8, CA1, CD109, PLA2G5, DDC, EFNB1, AMIGO2, BSG, CCDC80, DYRK3, CST4, MMP7, FCER2, PPIE, FAM3D, FGF17, IL23R, PDGFC, HAMP, LILRB2, TNFSF18, CLEC11A, CNTN4, IL36R, PDE9A, LGALS3, KPNB1, PGF, GSN, FRZB, IL36A, TNFSF9, KLK11, CTSH, DIABLO, TNFRSF4, DHH, CHST6, NAPA, LCMT1, ULBP2, FCRL3, AMH, LYZ, OLFM4, FLRT1, CA4, PRSS2, WFIKKN1, BDNF, CTSE, CFC1, NRG1, SRC
